Gene lists read by software from the paper's tables and supplementary files (Rummagene). Names were converted to human gene symbols, whatever the organism studied; row order is not kept.

Genes (66): ACTA2, ACTB, ACTBL2, ARF4, BAG2, BAG6, BLTP3A, CCNA2, CPS1, CYP1B1, DNAJA1, EEF1A1, EEF1A2, EEF1G, ERLIN1, FAF2, GET4, HNRNPF, HNRNPU, HSP90AB1, HSPA1A, HSPA1L, HSPA5, HSPA8, HSPB1, KATNAL2, LPO, MCCC1, MCCC2, PC, PCBP2, PCCA, PCCB, PRDX1, PSMA7, PSMC2, PSMC4, PSMC5, PSMD12, PSMD14, PSMD2, PTEN, RACK1, RPL11, RPL7, RPL8, RPS3, RPS5, SLC25A11, SLC25A3, SLC25A5, SLC25A6, SMC1A, SMC3, SQOR, TAF6L, TUBA1C, TUBA4A, TUBB, TUBB4B, TUFM, UBC, USP13, USP15, USP4, VCP
Column: NIHMS530597-supplement-11.xlsx-Table_S2-Table_S2_List_of_USP13-interacting_proteins_identified_by_TAP-MS_analysis
Caption: Table S1. Conversely, purification of SFB-tagged USP13 complexes identified PTEN as a USP13-interacting protein (**Supplementary Table S2**)

Genes (99): ACACA, ACTA2, ACTB, ACTBL2, AHSA1, ANXA2, ATP5F1A, BAG2, C1QBP, CCT2, CFL1, CPS1, DNAJA1, EEF1A1, EEF1A2, EIF4A1, GAPDH, H2AC4, H2BC21, H4C11, HNRNPF, HNRNPH1, HNRNPK, HNRNPM, HNRNPU, HSP90AA1, HSP90AB1, HSPA1A, HSPA1L, HSPA5, HSPA8, HSPA9, HSPD1, ILF2, IMPDH2, LMNA, MCCC1, MCCC2, MYH10, MYH9, MYL12B, MYL9, NONO, NPM1, OASL, PARP1, PC, PCBP1, PCCA, PCCB, PCNA, PDHB, PKM, PPM1G, PRDX1, PRDX2, PTEN, RPL11, RPL12, RPL15, RPL19, RPL22, RPL3, RPL7, RPL7A, RPL8, RPS14, RPS16, RPS18, RPS2, RPS24, RPS3, RPS3A, RPS4X, RPS6, RPS7, RPS8, RPS9, RUVBL2, SERBP1, SFPQ, SLC25A5, SNX27, SYNCRIP, TMPO, TUBA1C, TUBA4A, TUBB, TUBB1, TUFM, UBC, USP10, USP13, USP39, USP4, USP7, USP8, VIM, ZC3HAV1
Column: NIHMS530597-supplement-10.xlsx-Table_S1-Table_S1_List_of_PTEN-interacting_proteins_identified_by_TAP-MS_analysis
Caption: analysis identified six DUBs, USP10, USP13, USP7, USP8, USP39 and USP4, as PTEN interactors (**Supplementary Table S1**)

Paper: PMC3951854
